Paper: PMC2681265
Gene lists read by software from the paper's tables and supplementary files (Rummagene). Names were converted to human gene symbols, whatever the organism studied; row order is not kept.

Column: v1.xml-Table_4-Symbol
Genes (20): ESRRA, ESRRB, ESRRG, FOXC1, FOXC2, FOXO1, FOXP1, FOXP4, MEF2A, MEF2B, MEF2C, MEF2D, MNAT1, NRF1, PPARA, PPARG, PPARGC1A, PPARGC1B, PPRC1, TFAM
